Paper: PMC6934135
Source: Rummagene, which extracts columns of genes from supplementary tables. Genes are given as human symbols even where the study used another organism, and not in the table's order.

Column: fimmu-10-03004.nxml--Source_protein_of_mutated_neoantigen
Caption: recurrent and mainly driver mutation-derived neoantigens has recently been demonstrated in various HM (35–49) (**Table 1**)  Overview of neoantigens in hematological malignanciesNPM1IDH 1IDH 2FLT3PML-RARα, DEK-CAN, ETV6–AML1Splice variants: NOTCH2, FLT3, CD44ALMS1, C6ORF89, FNDC3BBCR-ABLIg heavy/light chainJAK2CALRMPLFBXW7MYD88
Genes (8): NPM1, MYD88, FBXW7, CALR, MPL, JAK2, FLT3, ABL1
